Source: Rummagene, which extracts columns of genes from supplementary tables. Genes are given as human symbols even where the study used another organism, and not in the table's order.

Genes (5): LRP6 FZD6 ZEB1 CTNNB1 GAPDH
Column: main.nxml--Gene
Caption: out in triplicate as technical replicates. The sequences of qRT-PCR primers are listed in **Table1**  Primers used for qRT-PCRWnt2BFZD6LRP6CTNNB1ZEB1GAPDHmiR-130a-3pSNORD47

Paper: PMC7662874
